Source: Rummagene, which extracts columns of genes from supplementary tables. Genes are given as human symbols even where the study used another organism, and not in the table's order.

Genes (232): PPP1R9B, POMZP3, SRGAP2, GANAB, MT-ATP8, MT-ND4L, C6orf47, GAA, GPC1, PCSK7, MGP, SPATA20, ASB13, CAMKK2, BAG6, COL18A1, CNOT12, HIRA, NBPF20, MAST3, SKI, TANC2, CSRNP2, BRD1, MT-CO3, NBPF9, PLXNB2, CIC, SHC1, SAMD4A, CAD, CRAT, ATP13A1, NPAS2, MKKS, SLC38A12, ADGRA2, CHD1L, MAN2B1, LRP10, AGRN, RNPEPL1, PLEC, AP2A1, ZBTB37, EPN1, SCYL3, MT-ND4, ZBED4, MT-ND2, DDX54, MRPL53, MEX3D, NBPF26, AOC3, ZBTB4, CSF1, SHMT1, SLC35E2B, TBC1D10B, HYPK, SYNE3, RUBCN, KMT2D, ITGA5, TTYH3, WDFY3, MT-ND3, TMEM129, KIAA2013, DDX51, SNX22, ARMH3, PI4KA, RNF26, IL17RC, IQSEC1, POU2F1, TRRAP, ACTA2, EML3, ZBTB5, PKN1, PKP4, ARHGEF40, ZBTB47, LRP5, ESRRA, ELF4, TTLL12, SEC24C, RBM12, CCZ1, TRIM47, PLXNA1, EIF3C, TMEM63B, TNRC18, ZNG1E, DPP9, NR4A1, FLRT2, PRH1, FASN, FLII, GLI2, GSN, ABCC1, ARHGEF1, MRPL30, SSC5D, FBXL14, ESYT1, SLC39A14, ABTB2, DLG4, PDGFRB, EMILIN1, RPS10, SLC3A2, PER1, ZNF777, QSOX2, ZNF468, FAM89B, C11orf98, RBP4, PRKAB1, RAD54L2, MTCL2, CAPN1, PTPRS, MT-CO1, SLC27A1, MT-CO2, SCRIB, SNRPD3, SETD1A, TCF20, NOMO1, IGF1R, SLC4A2, PCGF2, ST6GALNAC4, MT-ND5, TRAK1, INTS4, MT-CYB, SIPA1L3, ZNF473, GAS6, FAM20C, FOSB, TBC1D16, NBPF19, ALDH1B1, SUN2, ZBTB34, STRIP1, USF2, UPK3BL1, DOT1L, HIGD1A, POR, SLC38A10, SNRPN, UBA1, HECTD3, PPM1M, NBPF14, SCAP, MT-ND1, TBC1D9B, PBXIP1, CPD, POLR2J, PLXNB1, ALDH16A1, BEST1, FGF14, CMC4, KIRREL1, SH3RF3, PORCN, PPP6R1, PFKL, RFLNB, RASSF8, ECE1, FKBP2, FLNA, MT-ATP6, DYNLRB1, ZBTB45, RAVER1, NAA10, PLXNA2, LSS, CSRP1, ANKRD52, ZBTB7B, EPHB4, MVP, MAP1S, SLC1A5, CROCC, MPRIP, PCDHGC3, HSPG2, DVL1, MT-ND6, HIC1, ZNF335, NPIPA1, CAPN5, PYGB, GAB1, FOXK1, WNT5B, CHERP, ZXDB, ATXN2L, RPS10-NUDT3, KLF13, DHFR2, MMP14, IRS2, KHSRP, MRPL23, HCFC1, HOXC4, MRPL49
Column: mmc7.xlsx-Table_S6Beige_vs_white_DEGs-Unnamed_9

Genes (553): TSC22D2, PBX3, ZMIZ1, DROSHA, LENG8, SHC1, RETSAT, CETN3, ABHD4, DDB1, NAB1, AP2A2, EVL, GRK2, QSOX2, LIMA1, WIZ, FKBP10, TOMM7, SEMA3G, MMP14, MRC2, HIRA, PLCB3, MAML1, USF2, DOP1A, SLC7A8, DVL2, C1QTNF1, ADAMTS15, C3, MEX3D, LMF2, RPL38, WBP11, TBC1D10B, RNF123, CCZ1, NUMA1, AP2A1, LRP5, FHOD1, MOAP1, PCIF1, TSKU, RBMS3, NAP1L1, RBMS2, VPS37B, NR2F6, MVP, TRIP4, CDK14, RPS29, ANKRD13B, GSE1, C2CD2, DPP9, PRR14, CAPN1, ATP13A1, ANAPC2, SDC3, LTBP3, DDX5, HIC1, C5orf22, GPX1, STAT5B, POLR3F, PRKCA, C1R, SLC16A1, LAS1L, REXO4, PEX6, ALDH16A1, MIDN, MYO1C, TBC1D16, CAMKK2, UBA1, PBX1, MT-CYB, GSTT2B, HNRNPA2B1, NFKB2, BACE1, OLFML2B, URB2, ABL1, ZNF267, CSF1, UBC, STK3, SMARCA2, ABCB6, MTRR, MICALL1, HSPG2, ENOX1, PHLDB1, PIKFYVE, GRAMD1A, ULK1, RAVER1, BTBD2, CAPN15, GTF2IRD1, PARP10, KIF1C, FLII, ZNG1A, LATS2, ACLY, PALS1, C6orf120, SREBF1, ZNF865, FBN1, FAM120A, KCNK3, LTBP2, SLC1A3, UPF1, FBXL14, SELENON, NFIX, POMGNT2, LIMK1, DNAJB2, ATAT1, POGLUT2, FAM20C, H4C6, FLNA, PLEKHM2, PPP6R1, CNP, PPT1, SEC24C, QRICH1, H2AC20, PTK7, MAP1S, VCAN, FASN, SRCAP, BCR, CALR, PLOD1, AHNAK, TM9SF2, SNED1, SLC38A10, RPL26, MLLT1, LOC102724594, COL1A1, LRRC47, TMPO, PLXNB2, ELAC2, MRPL23, HSF1, EMC1, DNAJA1, SLC26A6, NOMO3, RPL7, CPSF1, ZCCHC24, INTS5, ADNP, CD36, BRAP, PDXDC1, HMG20A, KIRREL1, COL4A2, DPY19L3, MAN1A1, YY1AP1, PTPRN, ZNF595, RCOR3, ARHGEF1, ADCY3, EIF3C, PPIL3, SF3B3, ALDH1A3, ESYT1, KDM4B, EPN1, ARHGEF40, GTF2H1, COL6A3, HNRNPUL1, ZBTB16, MYH9, ACADSB, PYGB, HSP90AB1, PLEKHM1, RBP4, RETREG3, IL17RC, TEX10, DPH1, MSL1, RPSA2, ZNF460, COL5A1, H1-4, IRF2BP2, ECE1, EIF2AK3, CRTC1, AMOTL1, SLC4A2, PTBP1, ISG20L2, TCEAL7, FBH1, PKN1, CTBP1, LSS, POLR3E, TSEN54, MTCL2, H6PD, DHCR24, SCD5, NNT, WTIP, LAMB2, CAVIN1, COG8, AKT2, MAP2K1, GTF3C2, RPL37A, PDGFRB, PAPPA, RPL21, CEPT1, SSC5D, MGAT1, ZBTB7A, SLIT3, TTL, GCN1, EXT1, ADAM15, XPO1, NUP88, PLBD2, AASS, POFUT1, RBM15B, AIDA, TSHZ1, COL6A1, EHD2, CANT1, WLS, ALDH1B1, CIZ1, DELE1, MAP3K6, RFX7, TTC23, SCRIB, NUP93, ADAMTSL4, MDN1, ARL17B, KCTD3, POLR3B, OSBPL5, PYGO1, RXRA, PPP6R3, RIPOR1, HSPD1, STXBP3, NAV1, SH2B1, PER1, CD276, PSME4, PLXND1, TPP1, HSPA8, AP5B1, GAA, C1orf21, ZDHHC8, SSRP1, ARAP3, ATP6V1B2, GPX3, TRAF7, CDC25B, AOC3, DLG4, MOGS, H3C11, SEPTIN9, TMBIM1, PLAC9, ANGEL1, PCNX1, MMP2, BRD4, AACS, TASOR, GANAB, DVL1, KPNB1, RASD1, ZNF25, ABCA1, PIAS3, NID1, LRP10, AOC2, GDF11, TTYH3, DBT, ZNF703, AMPD2, SBF1, STRN4, COL16A1, HK2, EPHB4, ELP3, STIM2, PSKH1, OAF, PRPF18, CTDSP1, RNPEPL1, PIP5K1C, ID2, RPS27, PSAP, PGBD1, PTPRS, CNOT12, SVIL, ITGB5, TBC1D9B, HLA-B, DDT, TMEM214, CHERP, TCFL5, INPP5A, PBXIP1, TATDN2, KLF15, SENP3, SLC17A5, KIAA0930, OGDH, TRIM28, PIAS1, BSDC1, RANBP6, KCTD12, SUN2, GATAD2B, FOXP4, APTX, TFCP2, UNK, ENG, TOB2, FAM156B, AMD1, PPP1R12C, TMEM63B, RGMA, PXDN, KLF13, SYNE1, SART3, SIRT6, CHKA, ATXN2L, ADGRA3, CACNA1C, INPPL1, PLEC, BICD2, SH3GL1, SAMD1, KAT2A, STK11, APCDD1, TRAK1, PTGFRN, CAMTA2, TMEM132A, ATF6B, PCBP1, PSPC1, THBS3, GEMIN4, COL4A1, NUCKS1, LMO3, SLC6A8, COL6A2, MFSD12, RPS11, ZNF251, CSRNP2, WBP1L, DAG1, NOTCH3, ZNF354B, FGFRL1, RHOT2, TPRG1L, GAS1, ACAP3, GSR, GBA2, ATP9A, NPRL3, TTC8, LIPE, PBX2, H1-2, GPBP1L1, PTPRM, PFAS, ANGPTL2, ANPEP, TBK1, YBX1, BAG6, AP3D1, RNF145, ARL17A, SERF1B, HIC2, ZNRF2, GLIS1, BOK, APLP2, KIAA2013, NUP85, PLXNA4, FBLN1, LAMC1, GIT1, PI4KA, BRD2, PDE4A, RPS16, TNS1, MED24, PYGO2, SLC1A5, F8A3, GPC1, TRIM8, CDK8, LRP1, CBS, TNIP1, POT1, TAB2, MAP3K11, MAPK14, KLHL11, TRAPPC14, IRX2, DHX40, MAPKAPK2, DCP1B, COLGALT1, COL18A1, CENPB, SNX18, AMFR, DIP2C, STYX, ZDHHC5, SLC5A6, GSN, TMEM65, MCU, KPNA6, ITGA5, FOXO3, ATP1A1, SREBF2, SCARF2, DLC1, UTP15, ULK3, DHCR7, RPL27A, NUCLEOLIN, BCL9L, VARS2, EOGT, PDE3B, TAGLN, SCAP, SCD, ADAMTS2, RPL4, THBS2, RAB5B, PC, NDRG1, SLC3A2, PKDCC, LPL, DDX3X, ACSS2, GRINA, SYVN1, OBSL1, EPS15, PFKL, PCED1A, PMS2, MED16, EML3, WDR45B, IGFBP4, SETD4, EMILIN1, VARS1, PLIN4, NFIC, LDLR, TIGD5, RNF26, AKT3, CRAT, RPS14, LRFN3, HIRIP3
Column: mmc8.xlsx-Table_S7TSS_DE_per_cluster-Unnamed_7

Paper: PMC13738169
